Paper: PMC5559827
Gene lists read by software from the paper's tables and supplementary files (Rummagene). Names were converted to human gene symbols, whatever the organism studied; row order is not kept.

Column: 13046_2017_Article_581.nxml--Gene_name
Caption: Levels of several known chemoresistance-related proteins were significantly altered (Table **1**)  Significantly-regulated proteins that are known to associated with chemoresistance in NB cell line SK-N-BE (2) compared with SK-N-BE (1)LGALS1POMPABCB1GPRASP2PRDX1BRAFARRB1ENO1DNM2PFN2TOP2BERCC5SMAD4DDB2TOP3AHSPA1L
Genes (16): ABCB1 ARRB1 BRAF DDB2 DNM2 ENO1 ERCC5 GPRASP2 HSPA1L LGALS1 PFN2 POMP PRDX1 SMAD4 TOP2B TOP3A

Column: 13046_2017_581_MOESM6_ESM.xlsx-Sheet1-Unnamed_3
Caption: spectrometry-based proteomics (Fig 1a). Pearson correlation coefficient of the biological replicates was greater than 0.8**6**  Significantly regulated protein between priamry and resistant cell lines (p < 0.05 and fold of change > 2). (XLSX 98 kb)
Genes (441): AAMP AARS2 ABLIM1 ACAA2 ACADM ACADVL ACAT1 ACOT7 ACOX1 ACSL4 ADAT2 ADK AFG3L2 AHNAK AK5 AKR1A1 ALDH5A1 ALDH6A1 ALYREF ANXA4 ARHGAP19 ARHGAP31 ARHGAP36 ARMC8 ARRB1 ASAP1 ASF1A ASF1B ASS1 ATL3 ATP5F1A ATP5F1B ATP5F1C ATP5ME ATP5MF ATP5MK ATP5PB ATP5PD ATP5PF ATP5PO ATPAF1 B3GLCT BCAS2 BGN BIN1 BLTP3B BPNT2 BRIP1 BTF3 C1QBP CACUL1 CAMK4 CAP1 CAP2 CAPZA1 CBX1 CCAR2 CCDC25 CCDC97 CD248 CD276 CDC20 CDC42EP4 CDC5L CDKN1C CEND1 CENPV CEP44 CHCHD6 CHD3 CHGB CHML CHTOP CKAP4 CLCC1 CLIC4 CMPK1 CNDP2 CNN3 CNP CNPY3 COG5 COIL COLEC11 COLGALT1 COX6C COX7A2 CPT1A CRELD2 CRIP2 CTNNA2 CTNNB1 CTPS1 CTSC CUL9 CYB5A CYGB DAXX DBH DCX DDAH1 DDAH2 DDB2 DDI2 DDX18 DDX23 DDX42 DECR1 DENND5A DGKE DIDO1 DNAJC12 DNAJC6 DNASE2 DNM2 DNMBP DPH1 DPY30 DTNA DUSP12 ECE1 ECH1 EFHD2 EFTUD2 EHMT2 EIF4G3 EME1 EML1 ENDOG ENO1 EPS15 ERCC5 ERCC6 ETHE1 FABP6 FAF1 FAIM FBXL16 FBXO22 FECH FKBP7 FOXRED1 GAL GBE1 GFRA2 GLMN GLOD4 GLUL GPATCH2 GPR50 GPRASP2 GPX7 GRK3 GUCY1B1 H1-10 HACD2 HAUS2 HCFC1 HDHD2 HERC4 HEXIM1 HNRNPU HSD17B8 HSPA12A HSPA1A HSPA1L HSPB1 HTATSF1 IFT25 IGF2BP1 IGFBP5 IGFBPL1 IMPDH1 INA INTS2 IQCB1 IRGQ ISOC1 ISY1 ISYNA1 ITPA JRK JUP KCNAB2 KCTD1 KDSR KLC2 KLF16 KYAT3 LDHA LETM1 LGALS1 LIG3 LIPA LMAN1 LMNA LNPEP LRPAP1 LRRC58 LUZP1 LYPLA2 MAB21L2 MAOA MAP1A MAP6 MAPT MAZ MCC MCM3 MCM4 MCM5 MCM7 ME1 ME2 MED12 MED15 MED4 MIS12 MMP28 MOB2 MPDU1 MRI1 MRPL10 MRPL46 MRPL49 MRPL53 MRPL57 MRPS17 MRPS9 MRTO4 MT-CO2 MYBBP1A MYDGF MYO6 NAPG NARS1 NARS2 NAT14 NBN NCAM1 NCKIPSD NCOA1 NCOR1 NDC1 NEFH NELFE NF1 NIBAN2 NIT2 NLN NOP53 NR2C2AP NRCAM NRDC NSFL1C NSMCE2 NTMT1 NUF2 NUP153 OARD1 OGDHL OVCA2 PARP2 PBX1 PCSK1N PDIA2 PDLIM3 PDLIM4 PDLIM5 PELP1 PFN2 PGM1 PHB1 PHKB PHLDB1 PHOX2B PIBF1 PJA2 PKP4 PLCB1 PLEKHA6 PLIN2 PLIN3 PLOD1 PLOD3 PLRG1 PLS1 PNKD PNP POLR1G POLR3B POMP PPFIBP1 PPIL2 PPP2R1B PRDX1 PRPF19 PRPF8 PSMG1 PSPH PTBP2 PTEN PTGES2 PTGR3 PTPMT1 PTPN13 PYCR1 QPRT RAB12 RAB3A RAB3D RAMAC RANGRF RAVER2 RBBP6 RBM42 RBP1 RCC1 RCN1 RCN3 RDX REXO2 RFC1 RHOT2 RILPL1 RIMS3 RMDN3 RNF213 RNF7 RNH1 RNMT ROCK2 RPS6KB2 RSBN1L S100A4 SALL2 SCAF8 SCD5 SCG2 SCG3 SCGN SCRIB SDF4 SEMA5A SERBP1 SERPINH1 SF3B1 SF3B3 SFXN1 SGTB SH3BGRL SLC25A11 SLC25A12 SLC4A1AP SLFN11 SLITRK6 SMAD4 SMCHD1 SMYD2 SNRNP200 SNRPD1 SNRPD2 SNRPE SNRPG SNX18 SNX4 SNX7 SORBS1 SP3 SPARC SPIRE1 SRCIN1 SRM SRXN1 SS18 STOM STRADA SULF2 SULT4A1 SUPT3H SUPT6H SYMPK TAF15 TAGLN2 TAGLN3 TBC1D13 TBCEL TBX3 TEX10 THOC5 THOP1 TIMM21 TIMM50 TIMP2 TJP1 TK1 TMEM119 TMEM132C TMEM160 TMEM97 TMX3 TNXB TOMM34 TOMM40 TOP2B TOP3A TP53I3 TRIM28 TRIM67 TRIM9 TSPAN13 TTC9C TUBB3 TUBB4B TUT4 TXNDC12 TXNL1 UBA52 UBR7 UFL1 UQCR10 USP14 USP22 UTP14A VAMP3 VAPA VPS4B VPS52 WASF2 WDR54 WRNIP1 XRCC1 YTHDF2 ZC3H4 ZCCHC3 ZKSCAN8 ZMYM2 ZNF24 ZNF318 ZNF667 ZNF93
